Paper: PMC12334372
Gene lists read by software from the paper's tables and supplementary files (Rummagene). Names were converted to human gene symbols, whatever the organism studied; row order is not kept.

Column: 277_2025_6447_MOESM1_ESM.docx-1-Causative_gene
Genes (10): GATA2 HAVCR2 LYST MAGT1 PIK3CD PRF1 RAB27A SH2D1A UNC13D XIAP
